Gene lists read by software from the paper's tables and supplementary files (Rummagene). Names were converted to human gene symbols, whatever the organism studied; row order is not kept.

Genes (7): PECAM1, KIT, PTPRC, VCAM1, ITGA5, ITGB1, CD44
Column: 1415-4757-GMB-1678-4685-GMB-2018-0012.nxml--Antigen
Caption: Diego, CA, USA, or eBioscience, La Jolla, CA, USA were tested, as presented in **Table 1**  Antibodies used for immunophenotyping C. minutus MSC culturesCD11bCD11b/cCD29CD31CD44CD45CD49dCD49eCD90.2CD106CD117MHC Classe II

Paper: PMC6415614
